Paper: PMC12269156 (part 1 of 2)
Source: Rummagene, which extracts columns of genes from supplementary tables. Genes are given as human symbols even where the study used another organism, and not in the table's order.

Column: 40104_2025_1231_MOESM2_ESM.docx-0-Antibody_name
Genes (20): BAX BCL2 CCND1 CPT2 FIS1 LDHA LDHB MFN1 MFN2 OPA1 PCNA SIRT1 SIRT2 SIRT3 SIRT4 SIRT5 SIRT6 SIRT7 TFAM VDAC1

Column: 40104_2025_1231_MOESM3_ESM.xlsx-Protein_ident-Gene_name; 40104_2025_1231_MOESM5_ESM.xlsx-ident_list-Gene_name
Genes (215): A2ML1 ABHD12 ACAD9 ACTA2 ADO AGO2 AGPAT1 AHCYL2 AHNAK AKT1 ALAD ALOXE3 AP2S1 ARF5 ARHGAP1 ARHGAP17 ARL3 ARPC5 ATP2B4 BST2 C1QA C1QBP C1QC C1R C1S CALML5 CAMK2D CARMIL1 CARS1 CDC5L CDK6 CISD2 COPG1 COPS2 CORO1B CPSF3 CPT2 CRMP1 CSNK2A2 CST6 CYP4V2 DAPK3 DCXR DDX39A DECR1 DERA DHX30 DIP2A DMAC2L DSC2 EEF2KMT EIF3M ENPEP EPB41 ERLIN1 ETFA EXOC3 EXOC6 EXOSC10 F5 F8 FGB FLII FMNL3 FMR1 FN1 GDI1 GFAP GLMN GLT8D1 GMFB GNAI1 GNE GOLGA4 GPHN GYS1 HBE1 HDAC1 HDGF HEPH HIBCH HIKESHI HNRNPAB HNRNPUL2 HSPA8 IKBIP INTS1 IRF2BPL KIDINS220 KRT15 KRT23 KRT25 KRT71 KRT79 LMCD1 LNPEP LPCAT3 LSM4 LTBP3 LYAR MAP2K3 MAP2K4 MAP3K2 MAPK1 MAPK8 MEPCE MICAL3 MON2 MRPL19 MRPL57 MRPS18C MRPS21 MTARC2 MYEF2 MYOD1 N4BP1 NDUFAF7 NEDD4L NELL1 NUP160 OAS1 OSBPL9 P4HA1 PARP9 PCYT1B PDXDC1 PGS1 PHIP PI4KA PIGK PKM PLIN3 PLIN4 PLP1 POF1B PPA2 PPM1F PRKCA PRP4K PSMA2 PSMB3 PSMF1 PTGR3 QSOX1 RAB8B RALA RAP2B RBM12 RBM3 RBX1 RDH11 RER1 RNF168 RNGTT RPA1 RPA2 RPA3 RPL32 RPL5 RPLP2 RPS3A RTN4 RUFY3 SACS SCAMP1 SCCPDH SDR9C7 SEC61B SEPTIN6 SHMT2 SLC47A2 SLC4A7 SMAD1 SNX24 SORBS1 SRGAP2 SRPK3 SRSF10 STARD9 STAU1 STOM STRIP2 STX5 SVIL SYNGR2 TAOK1 TARBP1 TGM1 THOP1 TIMM8B TM4SF1 TM9SF2 TMEM33 TMEM65 TMEM70 TMEM97 TNIK TPM2 TRPC4 TUBA4A UBE2D1 UBE2E3 UBE3C UPRT USP7 UTP11 UTP18 UTP20 VDAC3 VPS33A VPS4B WIPI2 ZBTB11 ZMYM1 ZNF622

Column: 40104_2025_1231_MOESM3_ESM.xlsx-Peptide_ident-Gene_name
Genes (2002): A1BG A2ML1 AACS AARS1 AARSD1 AASS ABCB6 ABCB7 ABCD1 ABCD3 ABCE1 ABCF1 ABCF2 ABCF3 ABHD12 ABHD13 ABHD14B ABHD16A ABI1 ABLIM3 ABR ABT1 ACAA2 ACACA ACAD8 ACAD9 ACADSB ACADVL ACAT1 ACIN1 ACLY ACO1 ACO2 ACOT7 ACOT8 ACOT9 ACP1 ACSF2 ACSL1 ACSL3 ACSL4 ACSS1 ACTA2 ACTB ACTL9 ACTN1 ACTN4 ACTR10 ACTR1A ACTR2 ACTR3 ADAM9 ADAR ADD1 ADD3 ADNP ADO ADPGK ADPRS AFG3L2 AFP AGFG2 AGK AGO2 AGPAT1 AHCY AHCYL2 AHNAK AHSA1 AHSG AIFM1 AIMP2 AIP AK1 AK2 AK3 AK4 AKT1 AKT2 ALAD ALB ALDH16A1 ALDH18A1 ALDH1A3 ALDH1L2 ALDH2 ALDH3A2 ALDH4A1 ALDH6A1 ALDH7A1 ALDH9A1 ALDOA ALG3 ALG5 ALOX12B ALOXE3 ALYREF AMBP AMPD2 ANKH ANO10 ANP32A ANXA1 ANXA11 ANXA2 ANXA3 ANXA4 ANXA5 ANXA6 ANXA7 AP1B1 AP1G1 AP1M1 AP2A1 AP2A2 AP2B1 AP2M1 AP2S1 AP3B1 AP3D1 APEX1 API5 APMAP APOA1 APOA4 APOC3 APOH APOOL APPL2 APRT AQR ARCN1 ARF5 ARF6 ARFIP1 ARG1 ARHGAP1 ARHGAP17 ARHGDIA ARHGEF2 ARHGEF7 ARIH1 ARL1 ARL2 ARL3 ARL6IP4 ARL8A ARL8B ARMC10 ARMCX1 ARMCX3 ARPC1B ARPC2 ARPC3 ARPC4 ARPC5 ARPC5L ASAH1 ASCC3 ASNS ASPH ASPRV1 ASRGL1 ATAD1 ATAD3A ATG4B ATIC ATL3 ATP13A1 ATP1A1 ATP1A2 ATP1B1 ATP2A2 ATP2B4 ATP5F1A ATP5F1B ATP5F1C ATP5ME ATP5MK ATP5PB ATP5PO ATP6V0A1 ATP6V0D1 ATP6V1A ATP6V1B2 ATP6V1E1 ATP6V1G1 AURKAIP1 B2M BAAT BABAM2 BAG6 BASP1 BCAP31 BCAR1 BCKDHA BCKDHB BCL2L13 BCLAF1 BDH1 BLMH BLVRA BMS1 BOP1 BPNT1 BPNT2 BST2 BUB3 BUD31 BYSL BZW1 BZW2 C11orf68 C18orf32 C1QA C1QB C1QBP C1QC C1QTNF3 C1R C1S C1orf198 C2 C3 C5 CAB39 CACYBP CAD CALD1 CALM2 CALML5 CALR CALU CAMK2D CAMK2G CAND1 CANX CAP1 CAPG CAPN1 CAPN2 CAPN5 CAPNS1 CAPZA2 CARHSP1 CARM1 CARMIL1 CARS1 CASK CASP8 CAT CAVIN1 CBR3 CBS CCAR2 CCDC134 CCDC47 CCDC80 CCL14 CCN1 CCN2 CCPG1 CCT2 CCT3 CCT4 CCT5 CCT6A CCT7 CCT8 CD151 CD200 CD59 CD63 CD9 CDC34 CDC37 CDC40 CDC42 CDC42BPB CDC5L CDIPT CDK5RAP3 CDK6 CDK9 CDKN2B CDSN CEMIP CENPA CFAP157 CFAP20 CFAP70 CFI CFL1 CFL2 CHCHD3 CHMP3 CHMP4B CHP1 CHST14 CIAPIN1 CIRBP CISD2 CKAP4 CKAP5 CKB CLCN5 CLIC1 CLIC4 CLINT1 CLPTM1 CLPX CLTA CLTB CLTC CLUH CMPK1 CMPK2 CMTR1 CNBP CNN1 CNN2 CNN3 CNOT1 CNOT12 CNP CNRIP1 COL12A1 COL1A1 COL1A2 COLGALT1 COMMD2 COMT COPA COPB1 COPB2 COPE COPG1 COPG2 COPS2 COPS4 COPS5 COPS7A COPS8 COPZ1 COPZ2 CORO1B COTL1 COX6B1 COX7A2L CP CPD CPNE1 CPNE3 CPQ CPSF3 CPT1A CPT2 CRABP2 CRAT CREG1 CRIP1 CRMP1 CRNKL1 CRP CRTAP CRYZ CS CSAD CSDE1 CSE1L CSK CSN1S1 CSNK1A1 CSNK1D CSNK2A2 CSRP1 CSRP2 CST6 CSTF3 CTBP1 CTCF CTNNA1 CTNNB1 CTNND1 CTPS1 CTR9 CTSB CTSC CTSD CTSV CTSZ CTTN CUL1 CUL2 CUL3 CUL4A CUL4B CUL5 CUTA CXXC1 CYB5A CYBC1 CYC1 CYFIP1 CYP11A1 CYP20A1 CYP27A1 CYP4V2 CYRIB DAB2 DAD1 DAP3 DAPK3 DARS1 DAZAP1 DBN1 DBNL DCAF13 DCAF8 DCAKD DCLK1 DCTN1 DCTN2 DCTN4 DCTN5 DCXR DDAH2 DDB1 DDOST DDX1 DDX10 DDX17 DDX19B DDX21 DDX24 DDX31 DDX39A DDX39B DDX3X DDX41 DDX42 DDX46 DDX47 DDX5 DDX6 DECR1 DECR2 DEK DENND10 DENND4C DERA DES DHCR24 DHCR7 DHDH DHFR DHRS1 DHRS11 DHRS7B DHX15 DHX29 DHX30 DHX58 DHX9 DIABLO DIP2A DIS3 DKC1 DLST DMAC2L DNAJA1 DNAJA3 DNAJB1 DNAJB11 DNAJB12 DNAJB4 DNAJC10 DNAJC13 DNAJC7 DNM1L DNM2 DNPEP DPCD DPM1 DPM3 DPP3 DPYSL3 DRG1 DRG2 DSC1 DSC2 DSG1 DSP DSTN DTX3L DYM DYNC1H1 DYNC1I2 DYNC1LI1 DYNC1LI2 DYNLT3 DYSF EBNA1BP2 EBP ECHS1 ECM1 ECPAS EDC4 EDIL3 EEF1A1 EEF1B2 EEF1D EEF1E1 EEF1G EEF2 EEF2KMT EEFSEC EFEMP2 EFHD2 EFTUD2 EHD1 EHD2 EHD4 EHHADH EIF1AX EIF2AK2 EIF2B1 EIF2B4 EIF2S1 EIF3A EIF3B EIF3D EIF3E EIF3G EIF3H EIF3I EIF3J EIF3K EIF3L EIF3M EIF4A1 EIF4A2 EIF4A3 EIF4B EIF4E EIF4G1 EIF4G2 EIF5 EIF5A2 EIF5B EIF6 ELAVL1 ELMO2 ELOB EMC1 EMC2 EMC6 EMD EMILIN1 ENAH ENO1 ENO2 ENOPH1 ENPEP EPB41 EPB41L2 EPHA2 EPHX2 EPM2AIP1 EPRS1 ERAP1 ERAP2 ERGIC1 ERLIN1 ERO1A ERP29 ESD ESYT1 ESYT2 ETF1 ETFA ETFB ETHE1 EXOC2 EXOC3 EXOC6 EXOC7 EXOSC10 EZR F2 F5 F8 FADS2 FAF2 FAM120A FAM120C FAM168A FAM3C FAM91A1 FARP1 FARSA FARSB FASN FASTKD4 FBL FBLIM1 FBLN1 FBXO7 FCF1 FDFT1 FDPS FERMT2 FETUB FGB FH FHL2 FHL3 FKBP10 FKBP11 FKBP3 FKBP4 FKBP5 FKBP9 FLII FLNA FLNB FLNC FLOT1 FLOT2 FMNL3 FMR1 FN1 FOCAD FSCN1 FUBP1 FUBP3 FUCA1 FUS FUT8 G3BP1 G6PD GADD45GIP1 GALE GALK1 GALM GALNT16 GALNT2 GANAB GAPVD1 GAR1 GARS1 GART GBE1 GC GCLC GCN1 GDI1 GDI2 GDPGP1 GET3 GFAP GFPT1 GGCT GHITM GLG1 GLIPR2 GLMN GLRX3 GLS GLT8D1 GLUD1 GM2A GMFB GMPPB GMPS GNA11 GNAI1 GNAI2 GNAQ GNAS GNB1 GNB2 GNB4 GNE GNG12 GNG2 GNL1 GNL3 GNPAT GNPDA1 GNS GOLGA4 GOLT1B GOT1 GOT2 GPAA1 GPD2 GPHN GPI GPS1 GPX1 GPX4 GPX8 GRN GRPEL1 GSN GSPT1 GSR GTPBP1 GTPBP4 GTPBP6 GUK1 GULP1 GYS1 H1-0 H1-1 H1-4 H1-5 H2AJ H2BC26 HACD2 HACD3 HADH HADHA HADHB HAL HARS1 HBA1 HBE1 HBS1L HCCS HDAC1 HDAC2 HDGF HDLBP HEATR1 HEPH HERC4 HERC5 HERC6 HGS HGSNAT HIBCH HIKESHI HIP1R HK1 HM13 HMGB2 HMGCS1 HMOX1 HNRNPA0 HNRNPA1L2 HNRNPA2B1 HNRNPA3 HNRNPAB HNRNPD HNRNPDL HNRNPH1 HNRNPH3 HNRNPK HNRNPL HNRNPLL HNRNPM HNRNPR HNRNPU HNRNPUL2 HP1BP3 HPX HSD17B10 HSD17B11 HSD17B12 HSD17B4 HSDL1 HSDL2 HSP90AA1 HSP90AB1 HSP90B1 HSPA1L HSPA4 HSPA5 HSPA6 HSPA8 HSPA9 HSPB1 HSPD1 HSPE1 HYOU1 IARS1 IARS2 IDH1 IDH2 IDH3A IDH3B IDH3G IFI44 IFI44L IFIH1 IFIT1 IFIT2 IFIT3 IFIT5 IGF2 IGFBP3 IGFBP4 IGFBP5 IGFBP6 IKBIP IL18 ILF2 ILF3 ILK IMMT IMP3 IMPA1 IMPDH2 INA INTS1 INTS11 IPO4 IPO5 IPO7 IPO9 IQGAP1 IRF2BPL ISCU IST1 ITCH ITGA10 ITGA6 ITGAV ITGB1 ITGB3 ITIH2 ITIH3 ITPK1 IVNS1ABP JAKMIP2 JMJD6 JUP KANK2 KARS1 KDELR2 KDSR KHDRBS1 KHSRP KIDINS220 KIF1B KIF2A KIF5B KLC1 KLC2 KNOP1 KPLCE KPNA6 KPNB1 KRR1 KRT1 KRT10 KRT14 KRT15 KRT17 KRT18 KRT19 KRT23 KRT24 KRT25 KRT28 KRT3 KRT5 KRT7 KRT71 KRT72 KRT73 KRT75 KRT77 KRT78 KRT79 KRT8 KTN1 L2HGDH LACTB LAMTOR1 LAMTOR3 LANCL1 LAP3 LARP1 LARP1B LARP7 LARS1 LARS2 LASP1 LBR LCLAT1 LCP1 LDHB LETM1 LETMD1 LGALS1 LGALS3BP LGALSL LHX4 LIG3 LIMA1 LIMS1 LIN7C LMAN1 LMAN2 LMAN2L LMCD1 LMNA LMNB1 LMO7 LMOD1 LNPEP LONP1 LPCAT1 LPCAT3 LPP LRP1 LRPAP1 LRPPRC LRRC40 LRRC59 LSG1 LSM14A LSM4 LTBP3 LTN1 LXN LYAR LYPD3 LYPLA1 LZTFL1 M6PR MACROD1 MACROH2A1 MAGED2 MAN2B1 MANF MAOA MAOB MAP1A MAP1B MAP1S MAP2 MAP2K3 MAP2K4 MAP3K2 MAP4 MAP4K4 MAP7D1 MAPK1 MAPK3 MAPK6 MAPK8 MAPK8IP3 MAPRE1 MAPRE3 MARCHF9 MARCKSL1 MARS1 MAT1A MAT2B MATR3 MBD1 MBD2 MBNL2 MCCC2 MCM2 MCM4 MCM6 MCM7 MCTS1 MCUB MDH1 MDH2 ME1 MEPCE METAP1 MFGE8 MGAT1 MICAL1 MICAL2 MICAL3 MIF MIPEP MLEC MMP23B MMP9 MOB1B MOB2 MON2 MOV10 MPDU1 MPO MPP1 MPST MRPL1 MRPL12 MRPL13 MRPL15 MRPL16 MRPL18 MRPL19 MRPL2 MRPL20 MRPL21 MRPL22 MRPL23 MRPL24 MRPL27 MRPL28 MRPL3 MRPL30 MRPL35 MRPL37 MRPL38 MRPL39 MRPL4 MRPL41 MRPL42 MRPL43 MRPL44 MRPL45 MRPL47 MRPL51 MRPL53 MRPL57 MRPL58 MRPL9 MRPS11 MRPS12 MRPS14 MRPS15 MRPS18B MRPS18C MRPS21 MRPS22 MRPS27 MRPS28 MRPS34 MRPS5 MRPS7 MRTO4 MSI2 MSN MSRB3 MSTO1 MT-ATP6 MT-ATP8 MT-CO2 MT-CYB MTA1 MTA2 MTARC2 MTCH1 MTCH2 MTHFD1 MTHFD1L MTX1 MTX2 MVD MVP MX1 MX2 MYADM MYBBP1A MYDGF MYEF2 MYH10 MYH9 MYL12B MYL6B MYL9 MYO1B MYO1C MYO1D MYO3B MYO7A MYO9B MYOD1 MYOF N4BP1 NAA10 NAA15 NAA35 NAA50 NAMPT NANS NAP1L4 NAPA NARS1 NBAS NCAM1 NCBP1 NCBP2 NCBP2AS2 NCKAP1 NCLN NDRG1 NDUFA10 NDUFA12 NDUFA13 NDUFA2 NDUFA6 NDUFA7 NDUFA8 NDUFA9 NDUFAF7 NDUFB10 NDUFB11 NDUFB3 NDUFB4 NDUFB5 NDUFB6 NDUFB7 NDUFB8 NDUFB9 NDUFC2 NDUFS1 NDUFS2 NDUFS3 NDUFS4 NDUFS7 NDUFS8 NDUFV1 NDUFV2 NECAP2 NEDD4 NEDD4L NEDD8 NEK3 NEK9 NELFB NELL1 NES NEXN NF1 NFKB2 NFS1 NHERF1 NHP2 NIBAN2 NIFK NIPSNAP1 NIPSNAP2 NKAP NKAPD1 NME1 NME2 NMI NMRAL1 NNT NOC2L NOC4L NOLC1 NOM1 NONO NOP10 NOP2 NOP56 NOP58 NPEPPS NPLOC4 NR3C1 NRAS NRBP1 NSDHL NSF NSUN2 NT5DC2 NT5E NTAQ1 NTMT1 NUAK1 NUB1 NUCB1 NUDC NUDCD2 NUFIP2 NUMA1 NUMB NUMBL NUP155 NUP160 NUP205 NUP35 NUP93 OAS1 OAT OCIAD1 OCRL OGA OGDH OGFR OGT OLA1 OPA1 OPTN ORMDL1 OSBP OSBPL9 OTUB1 OXCT1 P3H1 P3H3 P3H4 P4HA1 P4HA2 P4HB PA2G4 PABPC1 PABPC4 PABPN1 PACS1 PACSIN2 PAEP PAFAH1B1 PAFAH1B3 PAIP1 PAK2 PALLD PAPSS1 PAPSS2 PARD3 PARK7 PARP1 PARP12 PARP14 PARP9 PARS2 PARVA PBXIP1 PCBP1 PCBP2 PCK2 PCMT1 PCYOX1 PCYT1B PDCD10 PDCD11 PDCD5 PDCD6 PDCD6IP PDCL3 PDE12 PDE5A PDHA1 PDHB PDHX PDIA4 PDIA5 PDIA6 PDLIM3 PDLIM4 PDLIM5 PDLIM7 PDXDC1 PDXK PEA15 PEF1 PELO PES1 PEX13 PEX5 PFDN1 PFDN6 PFKL PFKP PGAM1 PGAM5 PGD PGK1 PGLS PGM1 PGM3 PGP PGRMC2 PGS1 PHB1 PHB2 PHGDH PHIP PI4K2A PI4KA PICALM PIGK PIGS PIGT PIGU PITPNA PITPNB PKM PKP1 PLA2G7 PLAA PLBD2 PLD3 PLEC PLG PLGRKT PLIN3 PLIN4 PLOD1 PLOD2 PLOD3 PLP1 PLS3 PML PMM2 PMPCB PNN POF1B POGLUT1 POGLUT2 POLL POLR2A POLR2H POP1 PPA1 PPA2 PPFIBP1 PPIB PPID PPIG PPM1A PPM1F PPME1 PPP1CA PPP1CB PPP1CC PPP1R7 PPP2CB PPP2R1A PPP2R2A PPP2R5D PPP3CA PRAF2 PRDM15 PRDX1 PRDX2 PRDX3 PRDX4 PRDX5 PRDX6 PRKAA1 PRKACA PRKAG2 PRKAR1A PRKAR2B PRKCA PRKCI PRKCSH PRKRA PRMT1 PRMT5 PRNP PRP4K PRPF3 PRPF40A PRPF6 PRPF8 PRPSAP2 PSMA1 PSMA2 PSMA3 PSMA4 PSMA5 PSMA6 PSMA7 PSMB2 PSMB3 PSMB4 PSMB6 PSMB7 PSMC1 PSMC2 PSMC3 PSMC4 PSMC5 PSMC6 PSMD1 PSMD11 PSMD12 PSMD13 PSMD2 PSMD3 PSMD4 PSMD5 PSMD6 PSMD7 PSMD8 PSME1 PSME2 PSME3 PSMF1 PSMG2 PSMG4 PSPC1 PTBP1 PTBP3 PTGR2 PTGR3 PTK2 PTK7 PTPN1 PTPN11 PTPN12 PTPRZ1 PUDP PURA PUS1 PYCR3 PYGB PYGL QARS1 QKI QPCTL QSOX1 RAB10 RAB11A RAB11B RAB12 RAB13 RAB14 RAB18 RAB1A RAB21 RAB23 RAB2B RAB31 RAB32 RAB34 RAB3D RAB4B RAB5A RAB5B RAB5C RAB6A RAB6B RAB7A RAB8A RAB8B RAB9A RAC3 RACK1 RAD23B RAI14 RALA RALY RANBP1 RANBP2 RAP1A RAP2B RARS1 RARS2 RBBP6 RBM12 RBM26 RBM3 RBM34 RBM4B RBP1 RBX1 RCC1 RCL1 RCN1 RCN3 RDH11 RDX REEP3 REEP5 RELA REPIN1 RER1 RETREG3 RHOA RIDA RIGI RIN1 RIOX1 RNF121 RNF168 RNF213 RNGTT RNH1 RO60 ROCK2 RPA1 RPA2 RPA3 RPF2 RPIA RPL10L RPL12 RPL13 RPL14 RPL15 RPL18 RPL18A RPL22 RPL24 RPL26 RPL27 RPL27A RPL28 RPL3 RPL30 RPL32 RPL36 RPL36AL RPL38 RPL4 RPL5 RPL6 RPL7 RPL7A RPL7L1 RPL8 RPLP0 RPLP2 RPN1 RPN2 RPS11 RPS13 RPS14 RPS15 RPS15A RPS16 RPS17 RPS20 RPS21 RPS27A RPS27L RPS28 RPS3 RPS3A RPS4X RPS5 RPS7 RPS8 RPS9 RRAD RRAGA RRAGC RRAS2 RRBP1 RRM1 RRP12 RRS1 RSAD2 RSBN1L RSU1 RTCA RTCB RTEL1 RTN3 RTN4 RTRAF RUFY3 RUVBL1 RUVBL2 S100A10 S100A11 S100A13 S100A14 SACS SAE1 SAFB SAMD9 SAMHD1 SAMM50 SAR1A SAR1B SARS1 SBDS SCAMP1 SCAMP3 SCCPDH SCD SCD5 SCFD1 SCFD2 SCP2 SCPEP1 SCYL1 SDHA SDHB SDR9C7 SEC13 SEC16A SEC22B SEC23A SEC23B SEC23IP SEC24A SEC24B SEC24C SEC24D SEC31A SEC61A1 SEC61B SEC62 SELENBP1 SENP3 SEPTIN6 SEPTIN7 SEPTIN9 SERBP1 SERPINA1 SERPINA10 SERPINB12 SERPINC1 SERPIND1 SERPINF2 SERPING1 SERPINH1 SET SF3A2 SF3A3 SF3B1 SF3B2 SF3B3 SFN SFPQ SFXN1 SFXN3 SGTA SH3GL1 SH3GLB1 SH3GLB2 SH3PXD2B SHMT2 SIRT2 SIRT3 SKIC2 SKIC3 SLC16A1 SLC25A1 SLC25A10 SLC25A11 SLC25A13 SLC25A22 SLC25A24 SLC25A3 SLC25A4 SLC25A5 SLC29A1 SLC2A1 SLC30A1 SLC30A7 SLC35B1 SLC35B2 SLC38A1 SLC38A7 SLC3A2 SLC44A1 SLC47A2 SLC4A7 SLIRP SLK SMAD1 SMARCA5 SMPD1 SMU1 SMURF2 SND1 SNRNP200 SNRPA SNRPA1 SNRPB2 SNRPD1 SNRPD2 SNRPD3 SNRPN SNX1 SNX2 SNX24 SNX3 SNX5 SNX6 SOAT1 SON SORBS1 SP1 SPARC SPECC1L SPEN SPRYD7 SPTAN1 SPTBN1 SPTLC1 SQOR SREK1IP1 SRGAP1 SRGAP2 SRI SRM SRP54 SRP68 SRP72 SRP9 SRPK3 SRPRB SRRT SRSF1 SRSF10 SRSF3 SRSF5 SRSF7 SRSF9 SRXN1 SSB SSBP1 SSR1 SSU72 ST13 STARD9 STAT1 STAT2 STAT3 STAU1 STIP1 STK38L STOM STOML2 STRIP2 STT3A STT3B STUB1 STX18 STX5 SUB1 SUCLA2 SUCLG1 SUCLG2 SUN2 SUPT16H SURF1 SURF4 SURF6 SVIL SWAP70 SYNC SYNCRIP SYNGR1 SYNGR2 SYNM SYPL1 TAF2 TAGLN TAGLN2 TALDO1 TANC1 TAOK1 TAP1 TAP2 TAPBP TARBP1 TARDBP TARS1 TARS2 TBC1D10B TBCB TBCD TBCE TBK1 TBL2 TCOF1 TCP1 TDRD10 TDRD7 TECR TEX10 TF TFRC TGFB1I1 TGM1 TGM2 THBS1 THEM6 THG1L THOP1 THRAP3 TIAL1 TIAM2 TIMM21 TIMM44 TIMM50 TIMM8A TIMM8B TKT TLN1 TM4SF1 TM7SF2 TM9SF2 TM9SF3 TM9SF4 TMCO1 TMED10 TMED2 TMED3 TMED4 TMED5 TMED7 TMED9 TMEM109 TMEM11 TMEM120A TMEM160 TMEM205 TMEM214 TMEM223 TMEM263 TMEM33 TMEM38A TMEM43 TMEM47 TMEM65 TMEM70 TMEM97 TMOD3 TMX2 TNIK TNN TNPO1 TNPO3 TNS1 TOMM40 TOMM70 TOP1 TOP2B TOR1A TOX2 TPD52 TPD52L2 TPI1 TPM1 TPM2 TPM3 TPM4 TPP2 TRAFD1 TRANK1 TRAP1 TRAPPC1 TRAPPC3 TRAPPC5 TRAPPC8 TREX1 TRIM21 TRIM25 TRIM27 TRIM28 TRIM56 TRIP12 TRIP6 TRMT1 TRPC4 TSFM TSG101 TSLIG3B TSPO TTC39B TTLL12 TUBA1C TUBA4A TUBB TUBB2A TUBB2B TUBB3 TUBB4B TUBB6 TUBG2 TUBGCP2 TUFM TUSC3 TWF1 TXN TXNDC5 TXNDC9 TXNL1 U2AF1 U2AF2 UACA UBA1 UBA2 UBA7 UBAP2L UBE2D1 UBE2D2 UBE2E3 UBE2G2 UBE2I UBE2L3 UBE2L6 UBE2M UBE2V2 UBE2Z UBE3A UBE3C UBR4 UBTF UCHL1 UCHL5 UCKL1 UFL1 UGDH UGGT1 UGGT2 UMPS UNC45A UPF1 UPRT UQCRC1 UQCRC2 UQCRFS1 UQCRQ USO1 USP14 USP18 USP4 USP5 USP7 USP9X USP9Y UTP11 UTP15 UTP18 UTP20 UTRN VAMP3 VAMP7 VARS1 VASP VAT1 VCL VCP VDAC1 VDAC2 VDAC3 VIM VKORC1 VKORC1L1 VNN1 VPS13C VPS25 VPS28 VPS33A VPS35 VPS45 VPS4B VRK1 VTA1 VWA5A VWA8 WARS1 WASF2 WASHC1 WASHC5 WDFY1 WDR1 WDR11 WDR18 WDR19 WDR74 WIPI2 WLS XPC XPNPEP1 XPO1 XPOT YARS1 YES1 YIF1B YTHDC1 YTHDF2 YWHAB YWHAE YWHAG YWHAH YWHAQ YWHAZ YY1 ZBTB11 ZBTB38 ZC3H7A ZC3HAV1 ZCCHC17 ZFPL1 ZFR ZMPSTE24 ZMYM1 ZNF326 ZNF512 ZNF574 ZNF579 ZNF622 ZNF771 ZNFX1 ZW10 ZYX

Column: 40104_2025_1231_MOESM3_ESM.xlsx-SIRT3_ident-Gene_name
Genes (1831): A1BG A2ML1 AACS AARS1 AARSD1 AASS ABCB7 ABCD1 ABCD3 ABCE1 ABCF1 ABCF2 ABCF3 ABHD12 ABHD13 ABHD14B ABHD16A ABI1 ABLIM3 ABR ABT1 ACAA2 ACACA ACAD8 ACAD9 ACADSB ACADVL ACAT1 ACIN1 ACLY ACO2 ACOT7 ACOT8 ACOT9 ACP1 ACSF2 ACSL1 ACSL3 ACSL4 ACSS1 ACTA2 ACTB ACTN1 ACTN4 ACTR10 ACTR1A ACTR2 ACTR3 ADAM9 ADAR ADD1 ADD3 ADO ADPGK ADPRS AFG3L2 AFP AGFG2 AGK AGO2 AGPAT1 AHCY AHCYL2 AHNAK AHSA1 AHSG AIFM1 AIMP2 AIP AK1 AK2 AK3 AK4 AKT1 AKT2 ALAD ALB ALDH18A1 ALDH1A3 ALDH1L2 ALDH2 ALDH3A2 ALDH4A1 ALDH6A1 ALDH7A1 ALDH9A1 ALDOA ALG3 ALOXE3 ALYREF AMBP AMPD2 ANKH ANO10 ANP32A ANXA1 ANXA11 ANXA2 ANXA3 ANXA4 ANXA5 ANXA6 ANXA7 AP1B1 AP1G1 AP1M1 AP2A1 AP2A2 AP2B1 AP2M1 AP2S1 AP3B1 AP3D1 API5 APMAP APOA1 APOA4 APOC3 APOH APOOL APPL2 APRT AQR ARCN1 ARF5 ARF6 ARFIP1 ARG1 ARHGAP1 ARHGAP17 ARHGDIA ARHGEF2 ARIH1 ARL1 ARL2 ARL3 ARL6IP4 ARL8A ARL8B ARMCX1 ARMCX3 ARPC1B ARPC2 ARPC3 ARPC4 ARPC5 ARPC5L ASAH1 ASCC3 ASNS ASPH ASPRV1 ASRGL1 ATAD1 ATAD3A ATIC ATL3 ATP13A1 ATP1A1 ATP1A2 ATP1B1 ATP2A2 ATP2B4 ATP5F1A ATP5F1B ATP5F1C ATP5ME ATP5MK ATP5PB ATP5PO ATP6V0A1 ATP6V0D1 ATP6V1A ATP6V1B2 ATP6V1E1 ATP6V1G1 AURKAIP1 B2M BABAM2 BAG6 BASP1 BCAP31 BCAR1 BCKDHA BCKDHB BCLAF1 BDH1 BLMH BLVRA BMS1 BOP1 BPNT1 BPNT2 BST2 BUB3 BUD31 BYSL BZW1 BZW2 C11orf68 C18orf32 C1QA C1QB C1QBP C1QC C1QTNF3 C1R C1S C1orf198 C2 C3 C5 CAB39 CACYBP CAD CALD1 CALM2 CALML5 CALR CALU CAMK2D CAMK2G CAND1 CANX CAP1 CAPG CAPN1 CAPN2 CAPN5 CAPNS1 CAPZA2 CARHSP1 CARM1 CARMIL1 CARS1 CASP8 CAT CAVIN1 CBS CCAR2 CCDC47 CCDC80 CCL14 CCN1 CCN2 CCPG1 CCT2 CCT3 CCT4 CCT5 CCT6A CCT7 CCT8 CD151 CD200 CD59 CD9 CDC37 CDC40 CDC42 CDC42BPB CDC5L CDIPT CDK5RAP3 CDK6 CDK9 CDKN2B CDSN CEMIP CENPA CFAP70 CFI CFL1 CFL2 CHCHD3 CHMP3 CHMP4B CIAPIN1 CIRBP CISD2 CKAP4 CKAP5 CKB CLIC1 CLIC4 CLINT1 CLPTM1 CLPX CLTA CLTB CLTC CLUH CMPK1 CMPK2 CMTR1 CNBP CNN1 CNN2 CNN3 CNOT1 CNOT12 CNP CNRIP1 COL12A1 COL1A1 COL1A2 COLGALT1 COMT COPA COPB1 COPB2 COPE COPG1 COPG2 COPS2 COPS4 COPS5 COPS7A COPZ1 COPZ2 CORO1B COTL1 COX6B1 COX7A2L CP CPD CPNE1 CPNE3 CPQ CPSF3 CPT1A CPT2 CRABP2 CRAT CREG1 CRIP1 CRMP1 CRP CRTAP CRYZ CS CSE1L CSK CSN1S1 CSNK1A1 CSNK1D CSNK2A2 CSRP1 CSRP2 CST6 CTBP1 CTCF CTNNA1 CTNNB1 CTNND1 CTPS1 CTR9 CTSB CTSC CTSD CTSV CTSZ CTTN CUL2 CUL3 CUL4B CUTA CXXC1 CYB5A CYC1 CYFIP1 CYP11A1 CYP27A1 CYP4V2 CYRIB DAB2 DAD1 DAP3 DAPK3 DARS1 DBN1 DBNL DCAF13 DCLK1 DCTN1 DCTN2 DCTN4 DCTN5 DCXR DDAH2 DDB1 DDOST DDX1 DDX10 DDX17 DDX19B DDX21 DDX31 DDX39A DDX39B DDX3X DDX41 DDX46 DDX47 DDX5 DDX6 DECR1 DEK DENND4C DERA DES DHCR24 DHCR7 DHDH DHFR DHRS1 DHRS11 DHRS7B DHX15 DHX29 DHX30 DHX58 DHX9 DIABLO DIP2A DIS3 DKC1 DMAC2L DNAJA1 DNAJA3 DNAJB1 DNAJB11 DNAJB12 DNAJB4 DNAJC10 DNAJC13 DNAJC7 DNM1L DNM2 DPCD DPM1 DPM3 DPP3 DPYSL3 DRG1 DRG2 DSC1 DSC2 DSG1 DSP DSTN DTX3L DYM DYNC1H1 DYNC1LI1 DYNC1LI2 DYNLT3 DYSF EBNA1BP2 EBP ECHS1 ECM1 ECPAS EDC4 EDIL3 EEF1A1 EEF1B2 EEF1D EEF1E1 EEF1G EEF2 EEF2KMT EFHD2 EFTUD2 EHD1 EHD2 EHD4 EHHADH EIF1AX EIF2AK2 EIF2B1 EIF2B4 EIF2S1 EIF3A EIF3B EIF3D EIF3E EIF3G EIF3H EIF3I EIF3J EIF3K EIF3L EIF3M EIF4A1 EIF4A2 EIF4A3 EIF4B EIF4E EIF4G1 EIF4G2 EIF5 EIF5A2 EIF5B EIF6 ELAVL1 ELOB EMC1 EMC2 EMC6 EMD EMILIN1 ENAH ENO1 ENOPH1 ENPEP EPB41 EPB41L2 EPHA2 EPHX2 EPM2AIP1 EPRS1 ERAP1 ERAP2 ERGIC1 ERLIN1 ERO1A ERP29 ESD ESYT1 ESYT2 ETF1 ETFA ETFB ETHE1 EXOC2 EXOC3 EXOC6 EXOC7 EXOSC10 EZR F2 F5 F8 FADS2 FAF2 FAM120A FAM120C FAM168A FAM3C FAM91A1 FARSA FARSB FASN FASTKD4 FBL FBLIM1 FBLN1 FCF1 FDFT1 FDPS FERMT2 FETUB FGB FH FHL2 FHL3 FKBP10 FKBP11 FKBP3 FKBP4 FKBP9 FLII FLNA FLNB FLNC FLOT1 FLOT2 FMNL3 FMR1 FN1 FOCAD FSCN1 FUBP1 FUBP3 FUCA1 FUS FUT8 G3BP1 G6PD GADD45GIP1 GALE GALK1 GALM GALNT16 GALNT2 GANAB GAPVD1 GAR1 GARS1 GART GBE1 GC GCLC GCN1 GDI1 GDI2 GET3 GFAP GFPT1 GGCT GHITM GLG1 GLIPR2 GLMN GLRX3 GLS GLT8D1 GLUD1 GM2A GMFB GMPPB GMPS GNA11 GNAI1 GNAI2 GNAQ GNAS GNB1 GNB2 GNB4 GNE GNG12 GNG2 GNL1 GNL3 GNPDA1 GNS GOLGA4 GOLT1B GOT1 GOT2 GPHN GPI GPS1 GPX1 GPX4 GPX8 GRN GRPEL1 GSN GSPT1 GSR GTPBP1 GTPBP4 GTPBP6 GUK1 GULP1 GYS1 H1-0 H1-1 H1-4 H1-5 H2AJ H2BC26 HACD2 HACD3 HADHA HADHB HAL HARS1 HBA1 HBE1 HBS1L HCCS HDAC1 HDAC2 HDGF HDLBP HEATR1 HEPH HERC4 HERC5 HERC6 HGS HIBCH HIKESHI HIP1R HK1 HM13 HMGB2 HMGCS1 HMOX1 HNRNPA0 HNRNPA1L2 HNRNPA2B1 HNRNPA3 HNRNPAB HNRNPD HNRNPDL HNRNPH1 HNRNPH3 HNRNPK HNRNPL HNRNPM HNRNPR HNRNPU HNRNPUL2 HP1BP3 HPX HSD17B10 HSD17B11 HSD17B12 HSD17B4 HSDL1 HSDL2 HSP90AA1 HSP90AB1 HSP90B1 HSPA1L HSPA4 HSPA5 HSPA6 HSPA8 HSPA9 HSPB1 HSPD1 HSPE1 HYOU1 IARS1 IARS2 IDH1 IDH2 IDH3A IDH3B IDH3G IFI44 IFI44L IFIH1 IFIT1 IFIT2 IFIT3 IFIT5 IGFBP3 IGFBP4 IGFBP5 IGFBP6 IKBIP IL18 ILF2 ILF3 ILK IMMT IMP3 IMPA1 IMPDH2 INA INTS1 INTS11 IPO4 IPO5 IPO7 IPO9 IQGAP1 IRF2BPL ISCU IST1 ITCH ITGA10 ITGA6 ITGAV ITGB1 ITGB3 ITIH2 ITIH3 ITPK1 IVNS1ABP JMJD6 JUP KARS1 KDELR2 KDSR KHDRBS1 KHSRP KIDINS220 KIF1B KIF2A KIF5B KLC1 KLC2 KNOP1 KPLCE KPNA6 KPNB1 KRR1 KRT1 KRT10 KRT14 KRT15 KRT17 KRT18 KRT19 KRT23 KRT24 KRT25 KRT28 KRT3 KRT5 KRT7 KRT71 KRT75 KRT77 KRT78 KRT79 KRT8 KTN1 LACTB LAMTOR1 LAMTOR3 LANCL1 LAP3 LARP1 LARP7 LARS1 LARS2 LASP1 LCLAT1 LCP1 LDHB LETM1 LETMD1 LGALS1 LGALS3BP LIG3 LIMA1 LIMS1 LIN7C LMAN1 LMAN2 LMCD1 LMNA LMNB1 LMO7 LMOD1 LNPEP LONP1 LPCAT3 LPP LRP1 LRPAP1 LRPPRC LRRC40 LRRC59 LSM14A LSM4 LTBP3 LTN1 LXN LYAR LYPLA1 M6PR MACROD1 MACROH2A1 MAGED2 MAN2B1 MANF MAOA MAOB MAP1A MAP1B MAP1S MAP2 MAP2K3 MAP2K4 MAP3K2 MAP4 MAP4K4 MAP7D1 MAPK1 MAPK3 MAPK8 MAPK8IP3 MAPRE1 MARCKSL1 MARS1 MAT1A MAT2B MATR3 MBD2 MBNL2 MCCC2 MCM2 MCM4 MCM6 MCM7 MCTS1 MCUB MDH1 MDH2 ME1 MEPCE METAP1 MFGE8 MGAT1 MICAL1 MICAL2 MICAL3 MIF MIPEP MMP9 MOB1B MON2 MOV10 MPDU1 MPP1 MPST MRPL12 MRPL13 MRPL15 MRPL18 MRPL19 MRPL20 MRPL21 MRPL22 MRPL23 MRPL24 MRPL27 MRPL28 MRPL3 MRPL30 MRPL35 MRPL37 MRPL38 MRPL4 MRPL41 MRPL42 MRPL43 MRPL44 MRPL45 MRPL47 MRPL51 MRPL57 MRPL58 MRPL9 MRPS11 MRPS12 MRPS14 MRPS15 MRPS18B MRPS18C MRPS21 MRPS22 MRPS27 MRPS28 MRPS34 MRPS5 MRPS7 MRTO4 MSI2 MSN MSRB3 MSTO1 MT-ATP6 MT-ATP8 MT-CO2 MT-CYB MTA1 MTA2 MTARC2 MTCH1 MTCH2 MTHFD1 MTHFD1L MTX1 MTX2 MVD MVP MX1 MX2 MYADM MYBBP1A MYDGF MYEF2 MYH10 MYH9 MYL12B MYL6B MYL9 MYO1B MYO1C MYO1D MYO3B MYO9B MYOD1 MYOF N4BP1 NAA10 NAA15 NAA35 NAA50 NAMPT NANS NAP1L4 NAPA NARS1 NBAS NCAM1 NCBP1 NCBP2 NCBP2AS2 NCKAP1 NCLN NDRG1 NDUFA10 NDUFA12 NDUFA13 NDUFA2 NDUFA6 NDUFA7 NDUFA8 NDUFA9 NDUFAF7 NDUFB10 NDUFB11 NDUFB3 NDUFB4 NDUFB5 NDUFB6 NDUFB8 NDUFB9 NDUFC2 NDUFS1 NDUFS2 NDUFS3 NDUFS4 NDUFS7 NDUFS8 NDUFV1 NDUFV2 NECAP2 NEDD4 NEDD4L NEDD8 NEK3 NEK9 NELL1 NES NEXN NF1 NFKB2 NFS1 NHERF1 NHP2 NIBAN2 NIFK NIPSNAP1 NIPSNAP2 NKAPD1 NME1 NME2 NMI NMRAL1 NNT NOLC1 NOM1 NONO NOP10 NOP2 NOP56 NOP58 NPEPPS NPLOC4 NR3C1 NRAS NRBP1 NSDHL NSF NSUN2 NT5DC2 NT5E NTMT1 NUAK1 NUB1 NUCB1 NUDC NUDCD2 NUMBL NUP160 NUP205 NUP35 NUP93 OAS1 OAT OCRL OGA OGDH OGFR OGT OLA1 OPA1 ORMDL1 OSBPL9 OTUB1 OXCT1 P3H1 P3H3 P3H4 P4HA1 P4HA2 P4HB PA2G4 PABPC1 PABPC4 PABPN1 PACS1 PACSIN2 PAEP PAFAH1B1 PAFAH1B3 PAIP1 PAK2 PALLD PAPSS1 PAPSS2 PARD3 PARK7 PARP1 PARP12 PARP14 PARP9 PARS2 PARVA PBXIP1 PCBP1 PCBP2 PCK2 PCMT1 PCYOX1 PCYT1B PDCD10 PDCD11 PDCD5 PDCD6 PDCD6IP PDCL3 PDE12 PDHA1 PDHB PDIA4 PDIA5 PDIA6 PDLIM3 PDLIM4 PDLIM5 PDLIM7 PDXDC1 PDXK PEA15 PEF1 PES1 PEX13 PFDN1 PFKL PFKP PGAM1 PGAM5 PGD PGK1 PGLS PGM1 PGM3 PGP PGRMC2 PGS1 PHB1 PHB2 PHGDH PHIP PI4K2A PI4KA PICALM PIGK PIGT PIGU PITPNB PKM PKP1 PLAA PLBD2 PLD3 PLEC PLG PLGRKT PLIN3 PLIN4 PLOD1 PLOD2 PLOD3 PLP1 PLS3 PML PMM2 PMPCB PNN POF1B POLR2H POP1 PPA1 PPA2 PPFIBP1 PPIB PPID PPM1F PPME1 PPP1CA PPP1CB PPP1CC PPP2CB PPP2R1A PPP2R2A PPP2R5D PPP3CA PRAF2 PRDX1 PRDX2 PRDX3 PRDX4 PRDX5 PRDX6 PRKAA1 PRKACA PRKAG2 PRKAR1A PRKAR2B PRKCA PRKCI PRKCSH PRKRA PRMT1 PRMT5 PRNP PRP4K PRPF40A PRPF6 PRPF8 PRPSAP2 PSMA1 PSMA2 PSMA3 PSMA4 PSMA5 PSMA6 PSMA7 PSMB2 PSMB3 PSMB4 PSMB6 PSMB7 PSMC1 PSMC2 PSMC3 PSMC4 PSMC5 PSMC6 PSMD1 PSMD11 PSMD12 PSMD13 PSMD2 PSMD3 PSMD4 PSMD5 PSMD6 PSMD7 PSMD8 PSME1 PSME2 PSME3 PSMF1 PSMG4 PSPC1 PTBP1 PTBP3 PTGR2 PTGR3 PTK2 PTK7 PTPN1 PTPN11 PTPN12 PURA PUS1 PYCR3 PYGB PYGL QARS1 QKI QPCTL QSOX1 RAB10 RAB11A RAB11B RAB12 RAB13 RAB14 RAB18 RAB1A RAB21 RAB23 RAB2B RAB31 RAB32 RAB3D RAB4B RAB5A RAB5B RAB5C RAB6A RAB6B RAB7A RAB8A RAB8B RAB9A RAC3 RACK1 RAD23B RAI14 RALA RALY RANBP1 RANBP2 RAP1A RAP2B RARS1 RBBP6 RBM12 RBM26 RBM3 RBM34 RBM4B RBP1 RBX1 RCC1 RCL1 RCN1 RCN3 RDH11 REEP3 REEP5 RELA REPIN1 RER1 RHOA RIDA RIGI RIN1 RNF121 RNF168 RNF213 RNGTT RNH1 RO60 ROCK2 RPA1 RPA2 RPA3 RPF2 RPIA RPL10L RPL12 RPL13 RPL14 RPL15 RPL18 RPL18A RPL22 RPL24 RPL26 RPL27 RPL27A RPL28 RPL3 RPL30 RPL32 RPL36 RPL36AL RPL38 RPL4 RPL5 RPL6 RPL7 RPL7A RPL7L1 RPL8 RPLP0 RPLP2 RPN1 RPN2 RPS11 RPS13 RPS14 RPS15 RPS15A RPS16 RPS17 RPS20 RPS21 RPS27A RPS27L RPS28 RPS3 RPS3A RPS4X RPS5 RPS7 RPS8 RPS9 RRAD RRAGA RRAGC RRAS2 RRBP1 RRM1 RRP12 RRS1 RSAD2 RSBN1L RSU1 RTCA RTCB RTN3 RTN4 RTRAF RUFY3 RUVBL1 RUVBL2 S100A10 S100A11 S100A13 SACS SAE1 SAFB SAMD9 SAMHD1 SAMM50 SAR1A SAR1B SARS1 SBDS SCAMP1 SCAMP3 SCCPDH SCD SCFD1 SCFD2 SCP2 SCPEP1 SDHA SDHB SDR9C7 SEC13 SEC16A SEC22B SEC23A SEC23B SEC23IP SEC24A SEC24B SEC24C SEC24D SEC31A SEC61A1 SEC61B SEC62 SELENBP1 SEPTIN6 SEPTIN7 SEPTIN9 SERBP1 SERPINA1 SERPINA10 SERPINB12 SERPINC1 SERPIND1 SERPINF2 SERPING1 SERPINH1 SET SF3A2 SF3A3 SF3B1 SF3B2 SF3B3 SFPQ SFXN1 SFXN3 SGTA SH3GL1 SH3GLB1 SH3GLB2 SHMT2 SIRT2 SIRT3 SKIC2 SKIC3 SLC16A1 SLC25A1 SLC25A10 SLC25A11 SLC25A13 SLC25A22 SLC25A24 SLC25A3 SLC25A4 SLC25A5 SLC29A1 SLC2A1 SLC30A1 SLC35B1 SLC35B2 SLC38A1 SLC44A1 SLC47A2 SLC4A7 SLIRP SLK SMAD1 SMARCA5 SMURF2 SND1 SNRNP200 SNRPA SNRPA1 SNRPB2 SNRPD1 SNRPD2 SNRPD3 SNRPN SNX1 SNX2 SNX24 SNX3 SNX5 SNX6 SOAT1 SON SORBS1 SP1 SPARC SPECC1L SPRYD7 SPTAN1 SPTBN1 SPTLC1 SQOR SREK1IP1 SRGAP1 SRGAP2 SRI SRM SRP54 SRP68 SRP72 SRPK3 SRPRB SRRT SRSF1 SRSF10 SRSF3 SRSF5 SRSF7 SRSF9 SRXN1 SSB SSBP1 SSR1 SSU72 ST13 STARD9 STAT1 STAT2 STAU1 STIP1 STK38L STOM STOML2 STRIP2 STT3A STT3B STUB1 STX5 SUB1 SUCLA2 SUCLG1 SUCLG2 SUN2 SUPT16H SURF1 SURF4 SURF6 SVIL SYNC SYNCRIP SYNGR1 SYNGR2 SYNM SYPL1 TAF2 TAGLN TAGLN2 TALDO1 TANC1 TAOK1 TAP1 TAP2 TAPBP TARBP1 TARDBP TARS1 TBCB TBCD TBCE TBK1 TBL2 TCOF1 TCP1 TDRD10 TDRD7 TECR TEX10 TF TFRC TGFB1I1 TGM1 TGM2 THBS1 THEM6 THG1L THOP1 THRAP3 TIAL1 TIMM21 TIMM44 TIMM50 TIMM8B TKT TLN1 TM4SF1 TM9SF2 TM9SF3 TM9SF4 TMED10 TMED2 TMED3 TMED4 TMED5 TMED7 TMED9 TMEM109 TMEM11 TMEM120A TMEM160 TMEM214 TMEM223 TMEM263 TMEM33 TMEM38A TMEM43 TMEM47 TMEM65 TMEM70 TMEM97 TNIK TNPO1 TNPO3 TNS1 TOMM40 TOMM70 TOP1 TOP2B TOR1A TPD52 TPD52L2 TPI1 TPM1 TPM2 TPM3 TPM4 TPP2 TRAFD1 TRANK1 TRAP1 TRAPPC1 TRAPPC5 TRIM21 TRIM25 TRIM28 TRIM56 TRMT1 TRPC4 TSG101 TSLIG3B TSPO TTC39B TTLL12 TUBA1C TUBA4A TUBB TUBB2A TUBB2B TUBB3 TUBB4B TUBB6 TUBG2 TUBGCP2 TUFM TUSC3 TWF1 TXN TXNDC5 TXNL1 U2AF1 U2AF2 UBA1 UBA2 UBA7 UBAP2L UBE2D1 UBE2D2 UBE2E3 UBE2G2 UBE2L3 UBE2L6 UBE2M UBE2V2 UBE2Z UBE3A UBE3C UBR4 UBTF UCHL1 UCHL5 UFL1 UGDH UGGT1 UGGT2 UMPS UNC45A UPF1 UPRT UQCRC1 UQCRC2 UQCRFS1 UQCRQ USO1 USP14 USP18 USP4 USP5 USP7 USP9X UTP11 UTP15 UTP18 UTP20 UTRN VAMP3 VAMP7 VARS1 VASP VAT1 VCL VCP VDAC1 VDAC2 VDAC3 VIM VKORC1 VNN1 VPS13C VPS25 VPS28 VPS33A VPS35 VPS45 VPS4B VRK1 VTA1 VWA5A VWA8 WARS1 WASHC1 WASHC5 WDFY1 WDR1 WDR11 WDR18 WDR74 WIPI2 WLS XPC XPNPEP1 XPO1 XPOT YARS1 YES1 YIF1B YTHDC1 YTHDF2 YWHAB YWHAE YWHAG YWHAH YWHAQ YWHAZ YY1 ZBTB11 ZBTB38 ZC3H7A ZC3HAV1 ZCCHC17 ZFR ZMYM1 ZNF326 ZNF512 ZNF579 ZNF622 ZNF771 ZNFX1 ZW10 ZYX
